Paper: PMC7610464 (part 1 of 2)
Gene lists read by software from the paper's tables and supplementary files (Rummagene). Names were converted to human gene symbols, whatever the organism studied; row order is not kept.

Column: EMS118445-supplement-Supplementary_Tables.xlsx-TableS1_Instruments-Unnamed_3
Genes (1661): FAM174A, TYK2, CHST11, PAFAH1B2, SPINT3, B4GALT1, NID2, CKM, GNRH1, DKK3, RFESD, KLK13, DOCK9, PLA2G2A, MST1, NBR1, PIM1, ROR1, ISLR2, LTBR, UNC5C, SNCA, C2orf66, PDGFA, FAM241B, SSU72, KRTAP2-4, NOTCH1, CAT, CLEC11A, ITM2A, IL33R, CD34, LAMTOR3, AFM, PCBD1, RSPO3, PDIA3, CBX5, BLVRA, LANCL1, LYN, AKR7A2, WSCD2, FMOD, PPID, NRBP1, ABO, PREP, FTCD, TMEM87B, PDXK, SULT2A1, NRCAM, NTN4, S100A11, ENTREP1, FNDC5, AGRP, IL1R2, NPLOC4, LCP1, PPIH, COLEC12, CCL27, PCSK7, SAA1, CBL, TEX29, CRKL, GNLY, LYVE1, ACE, IGFBP1, PATE4, S100A5, RPS7, UBASH3B, GOLM1, RETN, EPHB3, MSMB, TYMP, SEMG1, PPIA, LMNB1, RBM24, CLEC2D, IL19, ERLEC1, CNTN1, PRDX6, TFF1, NAMPT, TPM2, IBSP, TMPRSS11D, GC, C4BPA, SPON2, ECH1, MRM3, C5orf63, CD300A, ARFIP2, COLGALT1, CCL2, C1S, KMT2D, SMR3A, FCN2, CFI, CPQ, STOM, JAM2, PNP, ANXA10, QPCTL, PCYOX1L, CD5L, PCYOX1, PTPRH, FRK, DYNAP, EPHA5, SNU13, PRKACA, ST6GALNAC1, LCMT1, SPACA3, CFP, DEFB112, CBLN1, IGBP1, TMED10, PLAU, XPNPEP2, AGER, CBR3, COX4I2, PXDN, ERAP1, MAN1C1, PARK7, RAB14, GGH, MASP1, CCL14, MSLN, LRP12, IL1B, RUNX3, CILP, ERVV-1, HBZ, MAP3K3, SIRPG, C17orf78, MMP10, CPZ, APEX1, PSMA1, IFIT3, RDH16, RBM23, PDCL2, APOH, LGMN, CLINT1, SPRING1, IL7, NPC2, SERPINA9, CXCL6, GRN, GABARAPL1, IL12B, CDHR1, FKBP6, GNAI3, NPTXR, SH2D1A, FSTL1, CHRDL2, CBX7, LGALS3, PSD, CCL5, EPHA1, CTSC, SPINK5, OLA1, RASA1, TIMP4, BRD1, WFIKKN2, LILRB4, SFTPB, ARHGEF1, REG1A, PPBP, GORAB, MAPK8, GALNT16, GP5, SWAP70, SLURP1, MAN1B1, SEPTIN10, LEMD1, COLEC10, LYZ, CBR1, HSP90B1, ZNF175, APBB2, UXS1, RFNG, LCT, CRISPLD2, FETUB, QPCT, IDUA, PRELP, TGFB1, PILRA, ECE1, SIRPA, OAS1, HK1, PSD2, C3, ANAPC7, PCOLCE2, OBP2B, NRSN1, C1QC, SEPHS1, ACAP2, PLXNC1, STMN3, BMP7, DNAJC19, GFRAL, HNRNPAB, PLEKHA7, MPZ, RPIA, MED4, AFP, PCDHB10, NAT14, RPS27A, CDH7, NXT1, TNFRSF19, AHSG, CMPK1, STMN2, RFK, IL21, PTEN, SERPINA11, CPB2, UROS, FKBP7, DKK2, XG, NFE2L1, TCN1, ARPP19, HBEGF, MCAM, CCL28, RAB35, SPOCK1, SIGLEC8, CA1, FAS, CTXN3, GNRH2, CRP, TNFRSF6B, CDHR5, QSOX2, EWSR1, SIGLEC9, GRK2, IL22RA1, SIGLEC12, SIGLEC10, SPINT1, SUSD2, ARHGEF10, PZP, FAH, CHGA, F5, IL7R, SUMF1, SEMA3A, ASMTL, BPIFB1, JAK2, TNFSF11, TNC, AP1G2, CSNK1G2, CHST15, CAMK2B, PGF, SPINT2, MET, SPINK1, FCRL3, REG3G, PLCG1, MUL1, CHIC2, TIE1, CDH5, NRP1, STAR, NRXN3, ENPP7, DPP4, HTATIP2, CP, IL27, SRL, EMILIN3, AMELX, GOT1, LAMC2, MAP2K3, SPARC, FGF2, UNC5D, FURIN, SYNCRIP, LRPPRC, CHI3L1, COL1A1, DNAJB2, AMH, PI3, OSBPL11, IL25, RIGI, PRSS57, TMPO, MANSC4, CCN2, ACHE, CCL16, RPS3A, AKR1B1, IL6R, C1orf56, SEC13, TREM1, MIF, CRYZ, MFAP2, C1QTNF5, IDO1, GXYLT1, ALPL, IGFL4, SUN3, NCAM2, STK17B, VPS4A, COA3, HRG, CD84, IFNLR1, UBE2N, TYRO3, ANGPT1, MGA, VEGFC, S100A13, DNAJB14, B3GLCT, ARRB1, C1QL1, KIAA0040, ICAM2, CROT, CNTN2, LYG1, TREML2, UGT1A6, NDC80, CDH11, HSD17B14, PCDHB2, FGFR3, CD300E, CACNA2D3, HK2, BTNL8, CHL1, SIRPB2, TGFB3, KDR, CPXM1, SLC14A2, AURKB, CFHR4, PDCD1LG2, CCDC126, SCG3, CAMK1, LRTM2, CANX, GPX7, GHR, ARL1, ICAM5, LRP1, ANGPTL3, IFNAR1, DPEP2, EIF4E2, MAGEA10, LRPAP1, THBS2, GMFG, MAPKAPK3, PRSS27, NEO1, TREML1, APOL1, CD48, PRB4, HMGB2, GSTM1, SEMG2, ARHGDIB, IGFLR1, MAP2K2, DAPK2, S100A9, DYNLL1, MUC16, ARFIP1, SOD3, TAX1BP3, SYTL4, TNFAIP6, KLHL13, EXTL2, SCARF1, ITIH3, KLK10, METAP2, ZAP70, CTSB, SLC9B2, TAC1, STAT1, CST2, CDNF, CA8, RPS3, PFDN5, MINPP1, ZP4, PTK2B, SAP18, ESS2, PCBP1, CST1, BGLAP, JAKMIP3, PROK2, CGA, GGA1, EDN2, ADAMTS5, PLG, ADH5, SMAP1, PNLIPRP1, TREM2, AIMP1, PIP, SEMA3C, KRTDAP, METTL24, ANG, RBP7, TMEM132B, PPIL1, DEFB128, PIANP, IL17RB, CBFB, RBP4, ELAVL1, CIRBP, CD8A, CSF2RB, WDR1, LRRN1, TMEM230, BOC, IL5, CCL22, CST6, NCAM1, ASPH, MANEA, RCAN1, LPO, PSG4, LILRB1, CPA4, TMEM190, CREG1, C1QTNF1, LILRB2, ACP5, ARL3, GRID2, CLEC12A, CAPG, EIF5A, DUSP4, GLTPD2, CFC1, RBM3, PTPN11, FGFBP3, SFRP4, SIGLEC6, ANGPTL1, CEL, HNRNPC, CRISP2, MGAT2, HNRNPA2B1, RNF13, TGFBI, PLXNB2, CCL4, PPA1, HSPB1, ABL2, CCL3L3, OSM, OCIAD1, CFH, CDH13, DCBLD2, GSTM3, MBL2, CTSF, C6orf89, ESAM, RELL1, FCRL1, DSG2, SLC27A2, CD163, LRRC19, MMP9, PPIL2, PRSS2, SEMA3B, PRXL2A, CTRB1, UGT2A1, SEMA4D, SERPINA12, ANXA1, CETN2, PSAPL1, BMP6, CRYBB2, IL13RA1, DNAJB9, NAT1, GRB2, QSOX1, ART3, CD27, B3GNT8, ALKAL2, DEFB104A, STX1A, NOG, SELENOS, TEK, CUZD1, ASPN, NID1, CA13, SELP, HS6ST1, GSTO1, COX8A, MLN, S100A7, OSMR, TMEM59L, B3GAT3, SCARA5, LONP1, ARHGAP25, MRC2, CDH15, HBQ1, EPHB2, TXLNA, F13B, PUF60, CCN5, FN1, HPGD, VSIG2, IL18R1, CA3, SEMA3G, DKK4, PSAP, QDPR, CLEC1B, POFUT3, IL16, SIGLEC7, CBLN4, HMGB1, INHBC, CDC25B, PDGFD, RECQL, PDGFB, PLAAT4, DYNLRB1, POMC, NTN1, SHISA3, NUDT9, DIMT1, PXYLP1, MANSC1, MILR1, VPS29, RGMA, APMAP, PTGR1, TPSG1, BUB1, STAU1, UBQLN4, FOXJ2, EBI3, NDRG4, SPOCK3, TBCA, GPNMB, RPL30, GEM, GCG, CAMK2A, VARS1, GNMT, RAC3, IGF1R, CRHBP, COMMD7, DEFA1, XXYLT1, CCL3, PRKCI, RHPN2, ICOS, UBE2D4, EIF3G, RELB, MCFD2, IL1R1, PLAUR, PAK4, VAPA, MPL, GP1BA, ADH4, CSF1, SKIL, VIT, CHKB, NUCLEOLIN, TNFRSF11A, OXT, IL18, CHCHD10, ARK2C, MMP7, KIAA2013, LCN10, CD22, SF1, RGS8, FRZB, EVI2B, FBP1, AMY2B, DNER, ANP32B, TIRAP, AMBP, ENDOU, LTF, CSGALNACT2, GNPNAT1, GCA, TOLLIP, PLAT, RGS19, ADAM22, PRDM1, TFRC, RRM1, PDGFRA, RNASE4, DLK1, FLT3, PCDH10, SPATA20, NAALAD2, NPTX1, LIPN, PSMB1, RAP1GAP, ALCAM, RELT, FUT3, EPHA2, MATN4, MTRF1L, ACBD6, KIN, UST, SMAD2, ELL, ALDH3A1, PARP16, BATF3, IL31, IGFBP7, IL36A, NISCH, SERAC1, ADSS2, PRKCSH, CD274, DNAJB11, RLBP1, DBNL, NPTX2, HPX, HAAO, TPI1, OLFM2, OCRL, CD14, PPY, LCK, EVA1C, EMC4, ERLIN1, LIFR, JAG1, GPI, TPT1, TNFRSF10B, BST1, CASP3, KLK8, LEAP2, GDF15, ZNF276, FGF7, CD63, FOLH1, ITSN1, CXCL16, ARFGAP2, VWC2, MMP8, SIGIRR, SECTM1, DEFB1, PDLIM4, MMP3, NME2, PTPN9, PRLR, GPC1, DUT, CYTH2, TPPP2, SEL1L2, PPP2R3A, CFL1, ADAM15, LGALS7, AGFG1, CRELD1, CTSZ, NUDT12, ANXA2, HDGF, LGALS3BP, MMP1, SIGLEC11, B4GALT2, CCL1, IGFBP3, CPVL, SIRPB1, NAGPA, TNFRSF1B, LAMA4, KMT2C, FCER2, PLXNA1, NUDC, RARRES1, EMC1, S100A12, GALP, HPSE, SMC3, HDHD2, GRP, NR1H2, STAT6, PON1, JAM3, DPT, TEPSIN, KITLG, GDI2, SPARCL1, CCNC, LECT2, STAB2, ALDOA, DSC2, H1-10, RNPEP, HNF4A, PTPRU, LHB, TP53I11, SFTPD, SNRPF, NAPB, CHMP3, MDH1, GSTA4, KAT6A, C8orf33, IL12RB2, TST, LGALS2, BPI, CXCL10, EVL, NTRK3, AMY1A, CFHR5, PEBP1, PMP2, RNASE3, EIF4B, EIF1AD, SEMA4C, ASAH1, MTHFS, BTD, PNLIPRP2, ELAPOR2, ENTPD1, CCL25, NCF2, INSR, DTX3L, PCDHB4, NSG2, IGF2R, CLK2, DLL1, POGLUT1, IST1, DDX39B, TIMP1, PDGFRL, APOA5, CST7, MT1F, CNTNAP2, GSTP1, CALCOCO2, SCIN, PEAR1, MAN1A2, HJV, CTSA, AARS1, GRB14, NEGR1, C1GALT1C1, PRKAR1B, EDF1, CCN4, ADGRE5, RPSA, IL10RB, COPS2, AIFM1, LDHB, FAM177A1, TXNDC15, CTRL, ARHGAP30, DPP7, ELK1, PALS2, LILRB5, HIBCH, PDRG1, GTF2I, CST4, GABARAPL2, VWA2, CCL11, TOR1AIP1, BCAN, C9, KLRC3, AGT, CD7, NTNG1, MANBA, IL3RA, CDKN1B, H6PD, PGLYRP1, CEMIP2, LPCAT2, SMOC1, FBLN1, NSDHL, TNS2, FUT5, PLA2G12B, TTL, ICAM1, FLT4, CDH12, SIRT2, SHC1, GABBR2, JAML, POFUT1, GRAMD1C, CD200R1L, PABPC3, THBS4, LMAN2L, LRRC4C, NLGN2, CHST12, ST6GALNAC3, OAF, CTSS, RGS18, PMEL, EZR, GFRA2, PTGFRN, FCRL6, GPC6, SEMA6A, NPPB, ADAMTS13, HPGDS, IFI16, F11, GNPTG, RPS6KA6, CSK, LSAMP, NRXN1, ISG15, HMGN1, SVEP1, CRISP3, CGREF1, PIGR, ACP1, ADAM19, MMP12, LY6G6C, SMPD1, ADGRF1, PNKP, CHST1, ZG16B, PRCP, TMEM132C, PCSK1, PTPN4, EDAR, GLCE, TSNARE1, ASCC1, S100A6, FUT8, PGM1, GAL, DHX38, NT5C, TMIE, CCL17, CD177, PDE5A, IL17RD, DEFB119, ETHE1, FAM107A, CTSH, PPIE, GNPDA1, CXCL5, RPS4X, LRP1B, KIF16B, PENK, SNRPA, SERPIND1, SEC11C, PKDCC, LRRK2, SLC22A16, KLK14, CA4, BDNF, LIF, BCAM, CHIT1, SEMA5A, PTHLH, CCL21, GBP6, IL37, SUMO3, CNTN4, BCHE, SERPINF1, EIF5, CCL18, AXIN2, DCUN1D5, CD200, CCN6, LPA, VCY, PLA2R1, CHST9, GLRX2, FCGR3B, GOSR1, NR1D2, NUDT16L1, KYAT3, CPA2, EHBP1, CXCL11, UBE2I, TIMP3, FHIT, SERPINE1, CCL8, LY9, SERPINA1, PTPN7, RET, FARS2, MXRA7, APOE, TF, SRSF7, CEP57, PGLYRP2, NAAA, PSMD5, IMPDH1, VPS4B, PEX39, SPINK6, CD109, HDLBP, TLN2, TOM1L1, ALPG, IL1RN, LDLR, CD200R1, PSG5, WFDC1, GSN, ACYP2, POFUT2, MED1, F8, NRP2, HEMK2, MIA, PRRG1, C7, HGFAC, ARSB, ADAM23, M6PR, ESD, DEPP1, FGR, GPHA2, NXF1, IGF1, MAPKAPK5, CLEC4C, SURF1, C1QTNF3, ELK3, ALPI, ERP44, IGFBP5, RPE, AKT2, RTN4R, DRGX, CNDP1, GDF5, UFC1, ULBP3, IL15RA, FCN3, CKAP2, CCL7, NELL1, SCUBE1, ARSK, CNTFR, SCMH1, RIDA, INPP5B, KLK6, USP8, CCL23, CHI3L2, NTMT1, RIC3, SYNE2, SSMEM1, NAP1L2, COL6A1, ERO1A, NR3C2, IL27RA, FCGR2B, GAA, LRIG3, SHANK3, HSPA1L, DKKL1, ADA2, IFNGR1, TIGAR, RAD23B, XCL1, AOC1, ERH, APOB, PGK1, PAXIP1, FST, CYB5D2, PF4V1, NPFF, CSMD2, ERMAP, RRM2B, PABPC4, FAM151A, NPNT, ASIP, THSD1, RNF8, IMPDH2, TRA2B, LAG3, SPG21, PGRMC2, CPB1, CTF1, CFB, STIM1, FKBP14, RNF128, CTSD, CD55, RABEPK, DCK, EFNB3, NAGK, KLK11, TPST1, ISOC1, SLITRK3, MAPK13, MFGE8, ATP1B2, EPYC, TXNRD1, PIK3CG, APAF1, UBL4A, HMOX2, NMB, RAET1E, PDGFRB, LGALS9, ASPRV1, PIK3C2A, ADIPOQ, SGCB, STX2, TCN2, MAPK14, MICALL2, ATP2A3, VWF, MAP2K1, TREML4, ADH7, LGALS4, APLP2, HAVCR2, IGDCC3, C1RL, IL5RA, GFRA1, CACYBP, PDIA5, RMDN1, MCTS1, MMRN2, CPM, CD40LG, IL17RA, IL2, CAMK1D, CASP10, GDF11, SNAP25, HAVCR1, MGAT4B, ACP2, CA10, LRRC15, PKLR, F10, NQO1, IGLL1, MAN2B2, THYN1, KCNAB2, AHSA1, CDH3, EGF, NMRAL1, COLEC11, FLRT3, SERPINA3, SERPINA10, SPOCK2, VEGFA, DSG1, CNTN5, UNC93B1, HP, VTI1B, POGLUT3, SLC6A14, KIAA1549L, DHFR, MUC1, AP4M1, B3GALT6, MPO, B3GNT2, RPRD1A, COX6C, SULT1E1, C14orf93, STAT3, GCK, PIR, MCEMP1, SFRP2, NFASC, PDCD5, SLC5A8, VCAM1, APCS, EIF1AX, CLPS, ENG, GPC5, FLNA, IL36R, SOCS3, F7, ABHD14A, IL12RB1, SMIM9, ALPP, KLK12, PCDHA7, TFPI, MYORG, PSG3, NADK, SPACA7, DNAJC17, SERPINF2, RNASE6, FAM171B, ALDH3B1, CD300C, TMEM132D, NPW, FSTL4, EXOSC3, BACH1, CD207, HNRNPM, ADAMTS4, AKR1C1, TXNDC5, UBB, AMBN, COL18A1, LEPR, EIF2B1, RGMB, NHLRC3, HGF, PTN, FGF16, ADGRE2, USP21, SERPINE2, NTM, VTN, RHOA, ST3GAL6, MYCT1, C5, DYNLL2, MAPK3, COCH, LILRA5, DVL2, IL11RA, CXCL1, MAD1L1, TNFSF14, SERPING1, CD3E, GGA3, DNAJC30, METTL1, KLKB1, MAGEA3, FGF23, ISM1, GSTA1, CD59, ACP6, ITIH2, SH3BP2, ERO1B, COXFA4L3, PTPN1, SHBG, ZNF18, PMVK, AKR1A1, S100A4, MAP2K4, C1R, ERAP2, HSPA6, IL23R, ADM, EIF3J, LYZL2, SEMA3E, MAPK1, PCSK9, IRF2, NDUFB4, CDON, MSR1, KNG1, NGFR, ADAM12, SIRT5, RFXAP, STX10, GUCA1A, SCARF2, APOF, HMGB3, ICOSLG, FAM163A, OLFM1, CRTAC1, LDOC1, EFEMP1, CD209, EFNB1, ENPP5, OPALIN, C1QTNF9, TMEM106B, ADGRF5, PCDHGC5, WFDC3, ASAP2, SELE, TNFRSF11B, STX8, CLEC4E, CD36, NME1, STK16, DEAF1, RNASE2, POMGNT2, PRKCB, TAPBPL, TPST2, CCNH, GZMM, LILRA6, TNFSF8, SPTAN1, GZMB, CSMD1, IGDCC4, BPNT2, PRH1, UFM1, REG4, OSCAR, PIN4, HNRNPDL, SULF2, BCAR3, FGF19, PYGL, CA5A, GLT8D1, SHMT1, LILRA4, TLL1, CLEC3B, ENO2, ARHGDIA, BPIFA2, NPIPB4, TXNDC12, WFDC5, ARF6, NMT1, TNNI3, NCR1, NQO2, STX7, FUT9, MAPKAPK2, SPINK2, SYT11, MGP, SMPDL3A, ACBD7, LRP11, ORM1, ST6GALNAC6, SLAMF7, C11orf68, TP53, GKN2, ITPRIPL1, MPG, A1CF, UCMA, FAM20A, LBP, EIF4A3, PRSS22, FJX1, DPEP1, RSPO4, PDK1, BCL2L1, CRABP1, B2M, RAB6B, KLRB1, SCP2D1, CRLF1, VSIR, DOK2, CCN3, PCOLCE, ADAM11, TKT, PMEPA1, ST6GALNAC2, CFHR1, YBX2, ITIH1, CST8, POLR1C, ART4, ALOX15B, GPR135, CPNE1, BTK, STMN4, RARRES2, UPK3BL1, CLEC5A, GLO1, IL1RAP, PROC, STAU2, CD226, IGFL3, SELPLG, CDCP1, PTGDS, NDUFS4, YWHAZ, SLC35G2, AZGP1, WARS1, CX3CL1, BCL10, FCN1, BRICD5, KLK7, ATF6, B4GAT1, KCNIP1, FLRT2, CLIC5, ADH1B, GJA1, SELL, RNASE1, XRCC4, C1QBP, FGL1, PPT1, KYNU, VAV1, APOA1, IL6ST, CDC42BPA, PDZK1IP1, FABP1, COL9A2, APOBEC3G, RBM39, CST3, IL34, ING1, LRP8, CARD19, GP6, SERPINA4, GPD1L, POSTN, CAST, FCRL4, FAM3D, CRTAM, AIF1, ENTPD5, CST5, CEACAM1, DKK1, CD33, CLMP, DHX8, COL15A1, PCDH9, ESR1, PAM, RAD51D, MTPAP, PSME1, B4GALT6, MRPL33, CRYZL1, ATP1A1, SPON1, CDSN, IRAG1, DMPK, SIGLEC14, ATP4B, SMAD4, CA6, CSF3, TMEM132A, RAD51, GRB7, RPN1, IL18RAP, CALB1, TIMP2, ITIH5, WFIKKN1, CLN5, ECM1, CTBS, ST3GAL1, FGF8, FAM3B, CYTL1, GCNT4, AZU1, PRTN3, ARHGAP1, PYY, APOM, CREB3L4, CRIPTO

Column: EMS118445-supplement-Supplementary_Tables.xlsx-TableS3_Instruments-tier2-Unnamed_1; EMS118445-supplement-Supplementary_Tables.xlsx-TableS3_Instruments-tier2-Unnamed_3
Genes (56): SERPINA10, ANXA1, CD109, CRIPTO, DAPK2, CCL7, TNC, MED1, GAL, CCL11, KLK14, IL27, AGER, MPO, CAT, PON1, SMPDL3A, MAPKAPK3, CXCL1, GDF15, TNFRSF1B, EPHA1, GPNMB, ANXA2, KLK11, MMP3, NPPB, HGF, BCAR3, TNFSF14, CHI3L1, CX3CL1, PDK1, HBEGF, PCSK7, BGLAP, KLK12, ADAMTS5, KYNU, TNFSF11, SAA1, JAML, SERPING1, IL6R, IGFBP3, FAS, IL33R, ICAM1, GZMB, IMPDH1, IL12RB1, AGRP, HAVCR1, CCL3, KLK6, LYZ

Column: EMS118445-supplement-Supplementary_Tables.xlsx-TableS4_cis_trans-instrument-Unnamed_2
Genes (64): PDCD1LG2, F11, HAVCR2, NELL1, MCAM, POMGNT2, APOL1, ERO1B, IL18, CD14, SPARCL1, PLAU, DSG2, CNTN1, CFHR5, B4GALT1, H6PD, C1QTNF5, IGLL1, CXCL16, CD300C, ADM, FAM3B, F10, RETN, APOB, SPINK2, GP1BA, OBP2B, CACNA2D3, SVEP1, REG1A, FLT4, CCL4, C1QC, NUDT9, IL6ST, EVA1C, NCAM1, RGMA, TIE1, CCL14, MPO, LGALS3, MMP1, MBL2, LILRA4, CRP, ISLR2, TMEM132C, LRPAP1, RPN1, HPX, FCN2, CPB1, NFASC, SELP, MMP9, DEFB1, NRP1, GP5, ICAM1, GRN, MMP8

Column: EMS118445-supplement-Supplementary_Tables.xlsx-TableS7_cis-only-coloc-Unnamed_1
Genes (62): SERPINF1, FLRT2, FCGR2B, COL15A1, PCSK1, SVEP1, IL12B, CCN3, CRELD1, ERAP2, FAM151A, AKR1C1, RSPO3, LPA, DLK1, PCOLCE, LCT, SWAP70, LGALS4, CBLN4, IL23R, AGT, CPNE1, AOC1, APOA5, ALCAM, POGLUT3, PLAU, IL18R1, UGT1A6, B3GNT8, PCSK9, LEAP2, ESAM, GPC5, TEK, EFEMP1, ADAM19, ICAM5, CD33, CST3, ASIP, TF, PLXNB2, FCRL3, FN1, ADM, F13B, ECM1, HP, UBASH3B, CXCL16, APOF, F11, MSMB, CSGALNACT2, RMDN1, TMEM106B, MFAP2, TYMP, CDCP1, TNFRSF11A

Column: EMS118445-supplement-Supplementary_Tables.xlsx-TableS8_cis-only-NO-coloc-Unnamed_1
Genes (43): LILRA5, AZU1, ASIP, LEAP2, SWAP70, MAPKAPK2, ADM, RSPO3, CST4, CNTN2, IL1R2, ICAM5, CCN3, LILRB2, OBP2B, ACHE, NPPB, PKDCC, IL1R1, TGFB1, CTSB, CFHR4, ASPN, APOB, NEGR1, AGT, LCT, PENK, DLK1, IL18R1, TNFRSF11A, MBL2, ISLR2, PDLIM4, SPON2, CPNE1, CST5, NPNT, PTHLH, NMB, RELT, TXNDC15, IL12B

Column: EMS118445-supplement-Supplementary_Tables.xlsx-TableS12_trans-only-top-Supplementary_Table_12_The_top_Mendelian_randomization_results_using_trans-only_instruments; EMS118445-supplement-Supplementary_Tables.xlsx-TableS12_trans-only-top-Unnamed_1
Genes (41): DEFB119, CTSA, TFRC, KLKB1, NRP1, ISLR2, TMED10, ATP2A3, CHST1, IL12B, ERO1B, MAP2K4, RGMA, ANGPTL3, SERPIND1, PDCD1LG2, VCAM1, SULF2, IGFBP1, B4GALT1, XPNPEP2, GP1BA, SEMG2, SPARCL1, B3GNT2, TMEM132C, TPPP2, DNAJB9, EPYC, RAD51D, SPINT1, IGF1, IMPDH2, HBEGF, CCL22, SLC5A8, FST, NUDT9, PROC, B2M, RRM1

Column: EMS118445-supplement-Supplementary_Tables.xlsx-TableS13-trans-no-coloc-Unnamed_1
Genes (25): RAD51D, HBEGF, SHISA3, TXNDC12, IGFBP1, CD14, TFRC, CNTN1, CD300C, CD34, SEMG2, CACNA2D3, GDF11, ICAM1, LGALS3, LILRA4, FST, CCL25, PROC, CTSA, B2M, C1QTNF5, SLC5A8, KITLG, METAP2

Column: EMS118445-supplement-Supplementary_Tables.xlsx-TableS14_trans-hetero-Supplementary_Table_14_The_heterogeneity_test_for_the_47_proteins_with_multiple_trans-pQTLs
Genes (46): SUMF1, ITIH1, CCL17, CD3E, AP4M1, COL1A1, CXCL16, GP5, C1QTNF5, COLGALT1, PGK1, DHFR, GRP, MPO, C1QTNF1, APOB, CCL28, SERPINA10, SIRT2, KLKB1, GDF11, IL6ST, GOT1, DYNLRB1, BCHE, SAA1, APOL1, RAD51D, NAALAD2, RETN, ENTREP1, ICAM1, REG1A, GRID2, DEFB119, IGLL1, JAG1, CRP, TOR1AIP1, LGALS3, PRSS2, SLC22A16, CDSN, CD300C, CDH7, HAVCR2

Column: EMS118445-supplement-Supplementary_Tables.xlsx-TableS15_instrument-validation-Unnamed_1
Genes (8): NPPB, IL6R, AGRP, REN, PECAM1, CX3CL1, FAS, HAVCR1

Column: EMS118445-supplement-Supplementary_Tables.xlsx-TableS15_instrument-validation-Unnamed_3
Genes (29): CNTN1, AGER, ANGPTL3, TIMP1, CCL2, MMP8, CRP, COL18A1, ADM, GDF15, SELP, MPO, SERPINA10, IGFBP1, CXCL16, CD163, PON1, NCAM1, APOB, KLKB1, CD5L, CD40LG, SAA1, MMP9, FGF23, HPX, GRN, IL6ST, B2M

Column: EMS118445-supplement-Supplementary_Tables.xlsx-TableS23_druggable-gene-vs-pQTL-Unnamed_3
Genes (982): GZMB, FABP1, CD163, BPNT2, VTN, TNFRSF10B, ADH5, UST, CXCL10, EPHA1, OAS1, TREM2, EFEMP1, RRM2B, ARFIP1, SVEP1, CHRDL2, MANSC4, GNRH2, CTSC, PAM, CLEC3B, CREB3L4, ULBP3, HSPB1, PGK1, ALPP, NAALAD2, CBR3, F13B, PI3, IL12RB1, GNLY, OXT, PMP2, LHB, CD55, INPP5B, PEAR1, CPB1, CBR1, IFI16, VEGFA, REG3G, CCL1, LECT2, GSN, GPC5, CPZ, TEX29, GFRA1, BPIFA2, CEMIP2, LMAN2L, AGT, RMDN1, PDIA5, DCBLD2, FETUB, SAA1, TMEM132B, HSD17B14, TCN1, PPP2R3A, GUCA1A, SCP2D1, S100A4, TXNDC5, RAB6B, IL18RAP, ACHE, SEMA4D, CP, AMH, UROS, SHMT1, DUT, TST, KLK7, CCL21, ITIH1, NRP1, FAM3B, EHBP1, CD7, APCS, CLEC5A, CCL8, CLEC1B, ANXA2, CCL25, RELL1, LMNB1, SUMF1, CGREF1, HP, LILRB2, FCN2, BTD, PPY, PPID, CRIPTO, LIPN, NPC2, TYK2, MASP1, KLKB1, CD200R1, SEMA3E, GGH, NFASC, CBLN1, CBLN4, GAL, MATN4, FGF2, PGLYRP2, NAGPA, CRLF1, CASP3, DPT, LILRB1, MAP2K4, PRXL2A, ADH4, PCSK9, PCDHA7, CREG1, SEMA3C, FCRL1, PDCD5, SPINK6, EMC4, IL16, SPINK1, MBL2, LPO, GSTM3, VAV1, IL33R, IGF1, SULF2, ENPP7, THBS2, PRTN3, CCL14, TNC, PGLYRP1, C1QTNF3, TIE1, SELL, FAM20A, COLGALT1, KLK6, CA5A, GLCE, SERPINA3, B4GAT1, CD59, AIFM1, MAPK13, IL36R, PEBP1, DKK1, POGLUT1, DKK4, IGLL1, CXCL6, CD300A, TNFSF11, PIP, PTGFRN, GSTP1, TMEM132A, CRYZ, LPA, CHIT1, SEMG1, EPYC, SPINT3, QPCT, ISLR2, NAGK, KDR, TNFRSF19, VEGFC, EXOSC3, PTPRU, JAK2, PCOLCE, SCG3, TREM1, EBI3, C1QTNF1, CD274, ADAMTS5, PMEL, CTRB1, CLEC12A, TGFBI, CALB1, OSBPL11, GFRAL, CGA, PDE5A, PNLIPRP1, GDF15, CNTNAP2, ATF6, KITLG, QDPR, SPON1, MAN1A2, ITIH5, SOD3, WARS1, C1GALT1C1, B3GNT8, FCGR2B, TYRO3, LYG1, ECE1, PSG3, HPSE, EMILIN3, IL10RB, PPT1, CNTN2, JAML, CCL7, ALPG, CST2, SMOC1, PYY, CXCL1, SPON2, MFAP2, STX7, GNPTG, PXDN, ENTREP1, NPTX1, HPGDS, LY9, CD300C, MRC2, SPOCK3, CANX, CX3CL1, CD33, C5, SERPINA10, CCL18, CPM, C3, ADAMTS13, ERO1B, QSOX2, EPHB2, CHST12, THBS4, RGMA, MMP12, TMEM190, MUL1, PSAP, TYMP, TREML2, IL17RD, NMB, H6PD, FSTL1, PLAU, DYNLL2, RNASE1, PDGFD, SERPINA4, SERPINE2, ATP1B2, CLPS, FTCD, STIM1, NDC80, CD34, FN1, PTN, SIGLEC14, FLRT3, RPIA, CD48, MSR1, DEFB104A, MED1, WFIKKN1, C8orf33, LGALS2, CLMP, DNAJC30, SLITRK3, IL12B, SEPTIN10, CST7, AKR1C1, PENK, IDUA, PRDM1, CRTAM, PTGDS, CDON, POGLUT3, FCRL6, HS6ST1, LGALS3BP, AKR7A2, FAM3D, FMOD, HDHD2, FNDC5, TNFAIP6, DAPK2, MYORG, C1RL, PIGR, VWA2, CTSS, CXCL11, CHI3L1, CCL16, CRISPLD2, NQO2, NUDT16L1, COL15A1, LEPR, TIRAP, MFGE8, HGFAC, SIRPA, LGALS3, NUDT12, CSGALNACT2, COX8A, PNLIPRP2, CA10, PMEPA1, LCT, PRELP, SOCS3, ANXA1, SHANK3, EDAR, BPIFB1, CNTN5, FAM151A, IL15RA, LRRC15, KLK13, LILRA6, ICAM5, LILRB5, FKBP7, A1CF, FLT4, UNC5D, CA8, CCN3, IL5RA, IGFBP5, OBP2B, PPBP, LAMC2, IL7R, JAM3, ADIPOQ, TNFRSF6B, GAA, ENTPD1, PCSK7, BMP6, HNF4A, CLEC4C, B3GLCT, PLA2G2A, LRRC19, POMGNT2, MCAM, CCDC126, CFHR1, TCN2, HAAO, CRTAC1, POFUT3, LBP, WFDC1, SHBG, KLK11, LCMT1, XCL1, CPQ, MANBA, PROC, ADGRE2, XRCC4, PF4V1, NEGR1, PDLIM4, FCRL4, ST3GAL1, NPTX2, C1orf56, GRID2, NTN4, PDCD1LG2, IL1R1, HTATIP2, C1QTNF5, PTHLH, CALCOCO2, NRP2, IL17RA, CFH, LILRB4, AGRP, CXCL16, SEMA3G, PDK1, RDH16, LILRA4, ENPP5, SPINK5, SIRT2, FBLN1, FARS2, LGALS4, MIA, SLAMF7, ARHGAP1, RTN4R, NLGN2, MMP1, ADM, FLRT2, CKM, CST8, RAD51D, SCUBE1, SPATA20, IMPDH2, SCIN, CCN4, DYNLL1, IGFBP3, EPHB3, DPEP1, LRP11, FST, HJV, DNER, PCYOX1, GRAMD1C, HAVCR2, FGF7, RFESD, SMIM9, PLXNA1, CCL17, NXT1, FCGR3B, PLAT, GPNMB, EMC1, SERPINA11, F10, DEPP1, RARRES1, RELT, GLO1, TIMP2, GDI2, RGMB, FCRL3, IL27RA, CST5, MAPKAPK3, EGF, MMP10, B2M, PSD, B3GNT2, CA3, ERLEC1, DPP7, ACP1, DEFA1, SERPINF1, CPB2, HDGF, KNG1, RNASE3, IFNGR1, KLK12, SURF1, CFHR5, RBP4, COCH, FCER2, B4GALT1, POFUT1, IL12RB2, APOBEC3G, PGF, ACE, LSAMP, SERPINA1, HSP90B1, GLTPD2, HAVCR1, LRPAP1, TPPP2, GALNT16, TPST1, CTSB, CCL5, NID2, SCARF2, RARRES2, HBZ, CDSN, CCL3, ADAM23, CFI, APOL1, LANCL1, SULT2A1, CD14, ARSB, MANSC1, GRP, SELPLG, GNMT, ERAP1, CCL2, APOA5, PDIA3, FOXJ2, ERMAP, MMP3, KLRB1, TNFRSF11A, CRELD1, DRGX, FUT3, CDH11, SIGLEC12, SFRP4, NPNT, IL23R, KIAA2013, BST1, HBEGF, TFF1, BOC, IL25, VSIG2, THSD1, CCL28, NUDT9, CHL1, SEMA5A, IMPDH1, LYZ, COLEC12, TEK, CLN5, KLK14, ALCAM, POSTN, C9, RECQL, S100A5, TMEM132D, SIRPG, ART4, PCBD1, ANGPTL3, SELP, MILR1, OAF, FAM171B, CTSF, NCR1, ASPN, PTGR1, VSIR, PRDX6, PLXNC1, GKN2, SIGLEC7, IGDCC4, CA6, BPI, CFB, NTNG1, PLEKHA7, LRRC4C, MGAT4B, SIGLEC9, C1S, SFTPB, DKK3, PKDCC, ACP5, CPA2, GP5, RNASE4, CHIC2, GP6, GPC1, IL17RB, HGF, CD8A, IL1RN, LEAP2, KLK10, MLN, AFP, CST3, CSF1, AP4M1, ANGPTL1, CNDP1, MMP7, FRZB, NPTXR, PREP, GALP, GP1BA, CD300E, NELL1, FGF8, XPNPEP2, CST4, APOA1, ROR1, IL11RA, CROT, SRL, MMP9, CCL23, CTSH, PLG, PSAPL1, CTSA, CRHBP, RRM1, MAP2K2, LRIG3, ALDH3A1, ISG15, AOC1, POFUT2, PCDHB2, PRCP, MGP, MIF, LGALS9, SPINT2, IL18R1, GHR, NAT1, CHST1, ADAM19, IGF2R, SPOCK2, AGER, NCAM1, APMAP, DNAJB9, TGFB1, FUT5, METTL24, AHSG, TNFSF14, CYTL1, AMBP, HNRNPC, PPIE, MXRA7, SEMG2, REG4, ETHE1, QSOX1, UGT1A6, BCAN, CDCP1, AFM, NTRK3, ESD, JAG1, STX10, PON1, LDLR, IL1R2, TMED10, PRSS22, CNTN1, UBASH3B, UXS1, NTN1, B4GALT6, IGFBP7, IL6R, CPA4, METAP2, PIR, RETN, CDNF, RNASE2, ENDOU, AMY1A, MANEA, PCDH9, DLK1, GLRX2, LYVE1, IL27, ANG, S100A7, GOT1, PZP, SERPIND1, CCL4, ENTPD5, TNFRSF1B, CPXM1, IL6ST, CCL3L3, MUC16, NID1, GZMM, LAG3, SNCA, F7, TEPSIN, ICAM1, PSG4, FAH, PROK2, APOB, NAAA, PATE4, SERPINF2, CD177, PRSS2, DEFB1, AZU1, KYAT3, IL7, PDGFRB, LDOC1, UCMA, IFNAR1, CCNH, DEFB119, CSF2RB, HIBCH, SMPD1, SWAP70, GRN, OLFM1, CNTN4, COL18A1, POMC, SIRPB1, C4BPA, ATP2A3, QPCTL, C6orf89, CST1, PRRG1, BGLAP, SHISA3, MSMB, GSTA1, NOG, CAPG, ARHGEF10, CAT, TREML1, LILRA5, TIMP3, CCN5, APOF, NQO1, XXYLT1, NPPB, SLC22A16, CCN2, SCARF1, NCAM2, GSTO1, NR1D2, C1QC, RET, TAPBPL, TPST2, PCOLCE2, CD3E, CD5L, LRRN1, KIAA1549L, IGFBP1, ATP4B, CRP, PIANP, CACNA2D3, CDH7, MMP8, ERAP2, PDGFRA, CYB5D2, MTHFS, IDO1, TMEM106B, SPINT1, WFIKKN2, COL1A1, LRP12, CTSD, ESAM, VIT, SERPING1, SIGLEC6, PPIL1, RPRD1A, SMPDL3A, IFNLR1, NTM, STK17B, DSC2, PLA2R1, DEFB112, CRISP2, EPHA2, CCL22, SPINK2, PDGFB, WFDC5, PSMB1, DSG2, UNC5C, ORM1, PRSS57, FGFBP3, TOR1AIP1, EVA1C, B4GALT2, FUT8, C1QL1, NEO1, FAM174A, MAN1C1, SPARCL1, F11, HPX, GPHA2, CD109, OSCAR, ADAM12, GFRA2, DKK2, DHX8, KLK8, ACP2, RAET1E, AMY2B, CLIC5, MGAT2, KLRC3, MAPKAPK2, IL1RAP, C17orf78, CNTFR, CFHR4, TIMP1, KYNU, NPW, APOH, CCL11, NHLRC3, ICOS, CCL27, ICOSLG, BCL10, RIDA, PLAUR, ART3, NRCAM, MTRF1L, BTNL8, C7, PTPN4, BCHE, FCN3, B3GAT3, ASIP, PPA1, TXNDC12, SMR3A, OLFM2, REG1A, FCN1, RSPO4, TFRC, MAN2B2, ADAM15, LRP8, CEL, CA13, BCAR3, SEMA4C, PCSK1, RNASE6, GABBR2, CHST9, GDF11, ITIH2, GPX7, LGMN, CDH13, PLXNB2, MPO, CPNE1, RSPO3, RNPEP, OSMR, ASPH, PSMD5, IGFLR1, FGL1, DPP4, ECM1, CA1, VWC2, ADA2, DHFR, CLEC11A, MINPP1, ST3GAL6, ADAM22, ACP6, B3GALT6, NAPB, COL6A1, RPN1, MPZ, SECTM1, ZG16B, DLL1, ADH7, AKR1A1, FGFR3, NMRAL1, ST6GALNAC6, NT5C, VCAM1, TIMP4, AKR1B1, IL18, TF, ASMTL, PARP16, ECH1, DYNLRB1, OCIAD1, CST6, TMEM132C, FAS, RCAN1, TXNDC15, AP1G2, PGM1, SLC5A8
